Paper: PMC9919565
Source: Rummagene, which extracts columns of genes from supplementary tables. Genes are given as human symbols even where the study used another organism, and not in the table's order.

Column: sensors-23-01703.nxml--Atomic_Time_Type
Caption: forecast clock difference of each atomic clock. The results are shown in Figure 17and **Table 3**  Clock prediction accuracyG1G3G4G6G2G5G20G31TA
Genes (6): BAG6 C3orf18 C6orf47 CLIC1 GPANK1 PRB3
